Paper: PMC4322811
Source: Rummagene, which extracts columns of genes from supplementary tables. Genes are given as human symbols even where the study used another organism, and not in the table's order.

Column: 12885_2015_1021_MOESM1_ESM.xls-CHP2_20131001_primerDataSheet-2-Gene_Symbol
Genes (46): HRAS, IDH1, ABL1, SMAD4, CDH1, GNAS, PTPN11, HNF1A, CTNNB1, STK11, FBXW7, MLH1, RET, NOTCH1, SMO, ALK, APC, ERBB2, ERBB4, BRAF, PTEN, PDGFRA, AKT1, KIT, SRC, TP53, KDR, RB1, JAK3, FGFR2, EGFR, NRAS, MPL, VHL, CDKN2A, MET, SMARCB1, FGFR3, NPM1, PIK3CA, FLT3, ATM, CSF1R, JAK2, FGFR1, KRAS

Column: 12885_2015_1021_MOESM7_ESM.xlsx-Gene_P_Values-Gene
Genes (46): CSF1R, ABL1, PIK3CA, KDR, HNF1A, CDH1, NPM1, EGFR, CTNNB1, ATM, STK11, PTPN1, AKT1, FBXW7, RET, RB1, KIT, ERBB2, KRAS, APC, SRC, SMARCB1, GNAS, JAK3, NOTCH1, PDGFRA, ALK, JAK2, FLT3, FGFR1, VHL, TP53, ERBB4, IDH1, BRAF, SMO, MLH1, NRAS, MET, SMAD4, FGFR2, FGFR3, MPL, HRAS, PTEN, CDKN2A
